Paper: PMC11062677
Gene lists read by software from the paper's tables and supplementary files (Rummagene). Names were converted to human gene symbols, whatever the organism studied; row order is not kept.

Column: medi-103-e38052.nxml-Table_3-Target
Genes (6): VEGFA, HIF1A, CASP3, IL6, FOS, TP53

Column: medi-103-e38052-s002.xlsx-Sheet1-Unnamed_4; medi-103-e38052-s003.xlsx-Sheet1-Supplementary_table_3_The_detail_of_ingredient-targets_insomnia_targets_and_hub_targets
Genes (134): CHRM3, IER3IP1, CASP9, EGLN1, HTR2C, BAX, CTRB1, GABRA2, CD44, F7, CHRM4, APP, ADRA2C, FOSL1, CHRM5, PRKCA, NOX5, GABRA3, GJB1, CYCS, CDKN1A, PGR, DRD1, BIRC5, ADRA1A, PDE10A, ADRA1D, KCNMA1, MMP2, MMP9, PON1, JUN, ICAM1, SLC6A4, HSD3B2, CYP3A4, APOD, PTGS1, GABRA5, RXRB, ACHE, PLAU, GJA1, PTGS2, BCL2L1, HSD3B1, GNRHR, GRM5, GNRH1, VEGFA, AKR1B1, HIF1A, CHRNA2, NCOA2, CDK1, STAT3, MT-ND6, MYC, ALDH3A1, FOS, TDRD7, ATP5F1B, NR3C2, ADRB2, ADRA2B, CA2, CCNB1, LTA4H, GABRA1, HMOX1, CYP1A2, CHRM1, FOSL2, CCND1, NOS3, AHR, NCOA1, ESR1, GSK3B, AKT1, TNF, CACNA1S, HTR3A, CRH, PDE3A, BMPR2, GABBR1, PKIA, ADRB1, RELA, KCNH2, TP53, NFATC1, ESR2, IL6, KDR, MAP2, FASLG, MAPK14, DPP4, IL4, NOS2, FASN, ADRA2A, MMP1, PRSS1, PPARG, RXRA, SLC6A3, CCNA2, ADRA1B, MPO, AR, EDN1, TGFB1, PIK3CG, GRM1, HPSE, MAOA, OPRM1, BCL2, HTR2A, CHRM2, ADH1C, MAOB, OPRD1, CASP8, VCP, SCN5A, CASP3, CHRNA7, CHEK1, SLC6A2, IGF2

Column: medi-103-e38052-s002.xlsx-Sheet2-PGR
Genes (133): GABRA1, MYC, GNRHR, PKIA, FASN, HTR2C, CHRM3, CRH, CD44, CHRM4, NCOA2, CASP8, GABRA5, MMP2, MAPK14, PLAU, ACHE, RXRB, CHRM5, NOS2, GRM5, OPRM1, ADH1C, CHRNA7, AR, NFATC1, CDK1, MAP2, PIK3CG, PTGS2, GABRA2, TDRD7, FOS, ADRA2B, ADRA1A, CTRB1, CYP3A4, CHRNA2, TNF, PPARG, OPRD1, SCN5A, DPP4, CASP9, CYP1A2, NOS3, MMP9, ESR2, CASP3, ADRB2, PRKCA, EGLN1, HPSE, F7, SLC6A3, IER3IP1, HSD3B2, AHR, ADRA1D, IL4, KDR, NR3C2, ATP5F1B, ADRA2A, JUN, TP53, VCP, BMPR2, FOSL1, KCNMA1, FASLG, BCL2L1, ALDH3A1, ESR1, CHRM2, MAOA, GSK3B, APP, MAOB, MMP1, HTR3A, HTR2A, MT-ND6, EDN1, BIRC5, IGF2, KCNH2, FOSL2, HMOX1, CHEK1, LTA4H, GRM1, STAT3, NCOA1, CCNB1, VEGFA, APOD, HSD3B1, GNRH1, SLC6A2, PON1, CCND1, IL6, ADRB1, GABRA3, TGFB1, PTGS1, RXRA, CDKN1A, GABBR1, MPO, AKR1B1, RELA, ADRA2C, DRD1, CACNA1S, BCL2, SLC6A4, CA2, HIF1A, CYCS, PDE10A, ICAM1, ADRA1B, NOX5, BAX, AKT1, CCNA2, GJA1, GJB1, PDE3A, CHRM1, PRSS1

Column: medi-103-e38052-s003.xlsx-Sheet1-Unnamed_1
Genes (2114): GRM2, GLUD2, MBD5, PTCH1, AIFM1, SEC31B, MUSK, HLA-E, MAP1B, ADRB1, ADORA1, DNAJC30, PRPF40A, LECT2, SLC9A9, CD274, GNB5, MNT, OR4N5, HBA1, MAP3K20, CTPS1, RAB7A, PIGC, TECR, RASD2, MAN2A2, MAP2K5, HLA-DPB1, EFNB2, ADRA2B, SPOCK1, POMC, SHROOM4, COPS7A, TBL2, TM9SF4, DUS3L, BAZ2A, MT2A, CFH, NPPB, EML1, BMAL1, CASP3, MAOA, OAZ3, AP3B2, PLAT, TCERG1, ABCB1, PBRM1, SLC5A7, CCSER1, SLC25A15, BRPF3, TF, C4A, MAX, CNTNAP2, SET, DIAPH3, CCDC160, RBM4B, GNAL, ARMC12, SLC6A4, CDKN1C, KCNA5, ARHGAP10, ADH1C, CFHR1, SAFB, ALDH4A1, MYL2, EP300, CACNA1B, HSPA5, PTH1R, TAF11, CAMK2A, ABL1, ZDHHC17, FXN, GPR101, OR11G2, SLC25A39, HDC, IDS, CYFIP1, MACROH2A1, CBARP, AFF3, EIPR1, HMBS, TENM4, RPS6KA3, PCDHGA9, SLC11A1, CITED2, LIPF, TLR7, NDP, SNCA, DNAJB1, PML, HYAL3, NSD1, BATF, TMEM91, PAFAH1B1, KIAA0319, SLC2A4RG, CPT1B, FBP1, SLC18A2, UHRF1, IFT57, ELAVL2, PRDM9, FXR1, RPS27A, BCL2A1, PRTG, WASF1, CPLX2, CALCA, SETD1B, RPA1, ABCC2, UGT1A8, FPGT-TNNI3K, VARS2, HSF1, LTBP3, SEPTIN9, ADI1, ATP6V1A, FBXL17, ZFAND3, BACE1, ITPR3, TFE3, FADS2, IRF3, SLCO4A1, DRD2, IRF8, TIPIN, DMAC1, ZNF236, GNB3, IL18, SLC25A1, APOB, TLR9, PRICKLE2, HSPB8, CPOX, SYN3, SPTLC1, HIVEP1, LDLR, BTBD9, BHLHE41, TSEN34, MN1, ERI3, DAOA, ZNF841, ASL, HIVEP2, RREB1, SARDH, CCK, SKI, LMLN, AHRR, VPS13A, STAT3, MTMR7, ARB2A, SKAP1, RTEL1, TGFBI, AGAP1, RNF130, MYO1H, CHAMP1, SMARCC2, MED13, ASH1L, HYAL2, CREB1, FIZ1, HMGCL, GABRG2, BMP15, USP7, CLDN11, FSHR, RBM14-RBM4, KIF20B, NUFIP1, MC4R, TRIO, TRAPPC4, SLC29A3, CACNA1G, IHO1, PTPRD, SLC30A10, EDNRA, DRD1, GRIK3, SLC29A1, SRR, GSK3B, SELENON, JMJD8, CHLSN, SPG11, TBC1D21, PCDHGC4, RCC1L, MEF2C, HSP90AA1, BCL7B, HIBCH, SP1, MST1R, SMC3, LIN7A, TRAF7, NAT8, SUFU, INSYN1, FDFT1, LSAMP, CALY, SCT, BAK1, RPS13, TUSC2, TUG1, FBXO31, ACHE, NADK, STX1A, GIN1, BARX1, ZNF524, H2AC18, ZNF407, CDK20, RBFOX1, POM121C, ESR2, MANEA, SLCO1B1, VPS8, MTERF4, EIF2AK3, EDNRB, AFF2, GAD1, VCP, SLC17A5, DRD4, TNFRSF6B, PDLIM1, CXCL10, PPM1H, EXOC2, TRIM74, GCK, NT5E, FOXP1, GABRD, FLCN, TMEM270, FOLH1, GNPTAB, HMGA2, MMRN1, CGAS, UCP1, RASGEF1A, SIX3, ISL1, PRKG1, PRDX1, IQCJ-SCHIP1, GABRA6, RET, NEXMIF, RRN3, CIMIP7, MAN1A2, NR3C1, PDE10A, RBM5, HTR3B, MMP9, ADD1, CRIPTO, FYN, RAB3A, IL13, NCAPD2, SPOP, FAN1, UBR2, VPS37A, TELO2, SATB1, SCAPER, HK1, LHFPL6, RPS15, BDNF, SNAPC5, HTR1E, ADCYAP1, RIC1, TEAD3, PABPC4L, DACT1, R3HDM2, SERPINA7, ATXN10, CPQ, CD40LG, NDST1, GRM4, DMPK, WDR27, NOL4, FMN2, ENPP2, PCDHB13, KAT8, CALB1, HSP90B1, ANKMY1, NONO, ADIPOQ, DNAH8, MYT1L, HDAC4, UGT1A7, CDKN2A, NAGLU, IL17A, PDGFRA, MTDH, TPM3, DDX21, NGF, PUM3, SMARCB1, SPI1, NT5C2, LRRK2, FEN1, KCTD7, POGZ, PAM, INSM1, KSR2, UBE4A, STK31, IGF2BP1, ZBTB38, SVBP, TRH, SCN1B, TAF8, SUCLG1, PRP4K, FASTKD2, APBB2, SIN3A, CCDC186, PDRG1, THRB, SMG6, MLXIPL, GRIA4, SLC27A6, SPDYE2, PALS1, MOG, GMPPB, BRINP3, FXR2, BYSL, SH3GL1, MED25, KTN1, C20orf204, NEUROD6, HCRTR2, GBA1, QARS1, GHR, KALRN, COLQ, NOL4L, GPR162, ZPBP, FHIT, ZC3H14, PSEN1, SLC1A2, IFNG, LRPPRC, TSHR, BICRA, SERPINA3, UGT1A9, SLC12A3, RASGEF1C, CCDC32, BSDC1, MAPRE3, CCDC167, GHRL, RARRES1, MFSD6, MAP3K15, PNKP, MED27, NEMF, PRODH, CIMIP1, EBF1, GJB1, KMO, CHMP2B, PPA2, PPIG, PRSS55, HRH2, CHRFAM7A, SYT2, DLGAP1, TBC1D24, CHAT, ELK3, KMT2A, CHRNA4, NES, ADPRH, EIF2AK2, RASAL2, PHKA2, FBXL3, KMT5A, HAAO, VAMP1, GFAP, MROH2A, NPIPA5, PDE2A, SPIB, RTL1, AHR, ST3GAL3, LEMD2, RUNX1, PNLIP, OLFM4, DCDC2, NLGN1, IQCM, TLR4, NDUFS3, CD200R1, NBEAL2, NKX2-5, ADAMTS14, LINS1, PRPF8, LBHD1, NR1D1, POU2AF1, TSR1, DNAH11, PLCXD3, GPR146, LY75, NFKB1, ELFN1, GNE, MVK, OMP, USP49, MTNR1B, NEMP1, SYNDIG1L, TNRC6B, TTI2, KLF7, IGLON5, DCC, RETN, HTRA2, NHLRC1, FERMT2, AUTS2, PPIA, AVP, AKR1A1, COX19, SPP2, WDFY3, ARFRP1, CLCNKA, BRAF, SQSTM1, ANKS1A, LAMB2, PRND, TESK2, ADAP1, PFN1, WDR90, CACNG2, GAL, PICK1, VPS13B, IL16, HPR, TSHB, PYY, AFP, SIM1, GRIA3, HGFAC, AAK1, CTNND1, TLR5, RUNX2, GDI1, RERE, ANKK1, KANSL1, ST3GAL1, CRHR1, CPPED1, COL23A1, ATP4A, CSF3R, TANC2, TAC1, TH, CDH2, TWNK, MEIS2, TWIST1, OPRK1, CHAF1B, TERT, CYP1A1, TSC22D3, WDR81, TMEM86B, TFRC, CCKAR, FBXO33, WDR73, SLC12A1, ADRA1B, TNF, SPDYE12, RIGI, HTR1B, GAS1, NPAP1, MON1A, STX6, SLC22A6, PCDHGB6, DPH1, LMX1B, NRIP3, LIAS, PSORS1C1, MICB, GRIK1, PTPN23, VIP, PIGQ, PGC, SARS1, FURIN, RUNX1T1, FLVCR2, DNAJC1, TBPL1, PCDHB5, HSPA4, CCT7, FOS, NGFR, PCSK2, RGS16, HTR1A, FOXO3, NIF3L1, C2CD2, SLC28A2, UBE2E3, TRIM8, PNPO, IFRD2, DNAJC13, FXYD2, SGCZ, TBP, TRAIP, UGT1A5, ZNF804B, SCN2A, SLC25A37, NQO2, SMIM32, ALAD, ELK1, DUSP29, ADNP, NDN, FOXP2, DDX6, SLC25A2, DHX30, EYA3, POMT1, BECN1, SLC33A1, SYT14, P2RY11, DGCR8, HEXIM1, RGS19, PSEN2, SOX3, TAPBP, RASGEF1B, SLC25A13, GRIK2, DLG4, PARK7, HMGCR, RPL10A, FGFR2, PRKN, FGD4, HAPSTR1, CLN5, CD226, CDKL5, ZNRF4, CCR6, IL10, SLC25A20, HACD1, TNIK, KCNJ10, POPDC1, ITGA7, TERF1, OXT, CHRM1, GNAI3, HS6ST3, GARIN4, FARS2, CTSL, NAV2, TNFRSF10B, BAZ1B, SH3TC2, KRIT1, WAC, CASP6, MNDA, DZANK1, CASR, AKT1, CHERP, STAT2, ATAD3A, RAD21, PHF2, DYNLL1, CYB561D2, RAB6A, XBP1, DBH, FKBP10, S100B, AGO2, HNRNPK, SLC2A3, BLTP3A, MNX1, ALS2CL, LGALS8, PTGR3, TTF2, UGT1A1, TUBB3, P2RY2, CALN1, ADA, NSUN5, RASA2, APP, MBNL1, PER1, HS2ST1, PUS7, FOXL2, GAPDH, YWHAB, POLR2J, EIF2S1, CST3, CCDC68, RAI1, ABCC3, ZNF616, WDR17, CARTPT, ATF6, ARFGAP1, RBFOX3, HEXIM2, MTUS2, CES1, ZDHHC13, HTR7, CYP2W1, PLPP6, ADAMTS12, POLR2A, NOVA1, PHB2, AQP1, POLG, DNAJC6, SPART, ZGPAT, BTK, PATJ, NAA80, RBM6, CCDC148, ASPA, RNF122, GRM3, MUC21, ATP10A, PGGHG, HOXB2, CNTFR, EDARADD, LIMK2, BRCA1, SETD5, EZR, MDGA2, INHBE, CKB, IL12A, HTR2A, ACTL6A, ZNF585B, GH1, ZNF787, YBX3, FES, NOS1, SEMA3F, VPS37D, PPP1R10, AGT, COMT, EHMT1, GTPBP8, SYNGAP1, WFS1, L3MBTL4, MAP2K1, CYP2D6, NEFL, MTHFR, SLC39A8, BCL2, ABCB11, NKX2-1, CACNA1D, GTF2I, FIBCD1, LRP1, HCRTR1, CAMK2G, RAB11A, ACBD4, KCNJ16, HTR2C, DEPDC5, EEF1AKMT3, ZNF76, SCRN2, SPDYE15, CACNG5, RFX3, SLPI, SEM1, LPP, DAP, IFNGR1, RPL4, DLG2, LMO4, VPS35, IL1RAP, FAAH, TFAP2B, PDXDC1, HIP1, RFC2, NPAS2, ACAT1, HNRNPA1L3, PTPN4, IRF4, CTDSP2, DKK1, HOXB9, HAP1, SLC29A4, SLC2A2, KCNA1, HGSNAT, ELP1, PC, TPM2, SLC22A5, PCDHB11, PACRG, ALAS2, HIPK3, ALKBH4, CD200R1L, PLCD3, HOXB5, SORL1, DOCK3, PRL, EFEMP2, MRM2, UNC93B1, CHI3L1, NR1I3, STUB1, FRS3, ATG7, GLRB, NEDD4L, GABRB2, BUD23, CSGALNACT2, STAG3, SUPT16H, DLK1, UROS, SPDYE10, SIK1, ALG1, HDAC9, SPDYE13, PYGL, GPR137B, IGF1, RSRC1, EPG5, LGR6, ARHGEF9, PSMD12, SLC18A3, PSMD9, OCA2, PCDHGA4, TENM2, SDHB, PRPF6, SLC15A2, PODXL, ARCN1, TENT4B, ANXA10, DCLK1, EHD3, CNKSR2, WDSUB1, CSNK1D, PCM1, ZWILCH, INKA1, GTF2IRD2, COG5, UGT1A4, MAPKAPK3, MYD88, CHRNA2, CIC, STAU1, IFNA1, APOH, SLC6A1, NSUN6, TCF7L2, PRRT1, GABRA2, GFM1, GABBR2, LARS1, CLDN4, CD40, WARS1, GOLPH3L, SCFD2, MYH9, TANC1, NIPBL, VWC2, IGHMBP2, HSPD1, MGRN1, ADAM10, PURG, CYP2B6, SYNJ1, NT5C1B, TTC36, DAB1, SMYD4, NXPH1, CERT1, GABRA3, YY1, AIFM2, SNAP25, MLLT10, TSEN54, HNF1A, IL12RB1, GPR50, CRH, KAT6A, ZMIZ1, CHKB, FLVCR1, OPN4, CXXC4, GRIK4, P2RY6, CDH8, BAIAP2, CYP51A1, HIF1A, LRRC53, TBR1, CHD2, TBX5, CACNA2D3, NF1, ABHD14A, HTR1D, RHD, NPAS3, AIF1, CHD8, AADAT, AGFG1, MBP, LIMK1, ARX, DNA2, CRY2, GABRA1, SDK1, SPRED1, F2RL1, COQ2, HTR5A, TXNDC9, TP73, CR2, ASCC3, SSR2, MED19, CASK, STOML1, ZNF628, EDC3, DIS3L, CTCF, GALNT17, CACNA1C, MED20, PIGK, KCNT1, TMUB2, DEF6, LOC105371253, ERBB4, TPH1, CPO, IL5RA, VAMP2, METTL17, OPRM1, CYLC1, CYP19A1, GNB2, SORCS2, NEUROG3, TNPO3, HLA-B, KCNJ1, PSMC3, PPT1, HRAS, NSDHL, CD302, TRAPPC9, FZD9, TUSC1, KIF5B, SGSM2, SPTLC2, PRR15L, LEP, IL2, SLC2A13, FREM3, SRPX2, PKLR, SNX29, ADRB2, HTT, RASGRP1, TSC1, TSPYL1, NBEA, TSHZ1, GDNF, SIRT1, REN, ARRB2, NTF4, SLC26A4, GNAI2, PDYN, NOP2, GDF9, TDP2, C12orf57, KHDRBS1, EMG1, TRPM6, UBR7, ACTA1, TNFSF4, CACNA1A, SUMO1, CAMK2B, FANCE, METTL23, TNFAIP3, TNNI3K, CYP1A2, AANAT, CADPS2, NEFH, WNK4, GSR, PCMTD2, BPTF, CDK5RAP3, KAT2B, NCAM1, MMP7, GABRA4, JARID2, SFTPD, THRA, ZNF506, CYP17A1, KLF15, TICAM1, NAV1, DIO2, MAPK3, ZMYND11, WASHC4, PPARGC1A, HAPLN1, PDIA3, CSNK1E, CARD16, UCHL1, SOX2, HSPA8, MDGA1, GDF3, CDH13, CLDN16, TRPV4, ATP8B1, SMARCA1, CLPB, DPYS, FGF12, TEX29, ETV1, FBLN5, ALPK2, SETD1A, GCG, BCL7C, CLCN3, ALDH9A1, FAM50B, FMNL1, TIMELESS, ABHD11, YAP1, SYNCRIP, ACADL, B3GALNT2, DDC, CFHR2, NAALADL2, CFL1, CRP, TBX19, GPHN, ZMYM2, DOK6, NPIPB8, GRM1, FBRS, HTR4, GIPR, TBC1D20, CRADD, TDRD1, DLL1, CCAR1, ACTR3, MMP2, TLR1, SST, NR4A2, FAM222B, NCDN, AHCY, CDK5RAP1, YWHAG, CXCL13, C15orf61, ASMT, TRIP12, SLC13A5, OR9Q1, PMCH, PLCB4, SPR, TTN, TRIM73, KMT2E, XK, WDR6, LMBRD2, PTMS, CTSD, SLC1A3, EFTUD2, ABCB7, ABCC8, GPR139, CPE, FBN1, PINK1, POMT2, NTRK3, DDB1, KIF15, PER3, BICD2, MACIR, FGF8, KCTD10, GLP1R, TRPS1, SLC13A3, ADH1A, CC2D1A, MEIS1, IL6, EIF4G1, CHRNB2, ADORA2A, MON1B, AIP, CABP4, LAMP1, DAZL, GUCA1B, SLC2A1, NKAIN2, GNS, VEGFA, TCHH, TSPO, ZDHHC21, FAM180B, CLU, RELT, ADARB1, RLIM, STAR, TSC2, SPSB2, FBXW11, RTTN, CLOCK, FIP1L1, CLTC, GPBAR1, UFSP2, CTNND2, UBE3A, GMEB2, GALE, TXN, SEC11C, CYP3A4, MDC1, SCAMP5, SOD1, PPP1R15A, WDR25, AMT, YTHDF1, YWHAQ, HBP1, ARAP1, IQSEC2, SLC9A6, DISP1, DELE1, MMAB, GRN, RAB1B, BCL7A, SLC35B4, KCNIP1, SAMD5, UBA7, LEPR, FBXO7, KCNMA1, CD59, ARHGEF10L, ENPP6, GRM7, KLHL3, NPSR1, FOXC2, ANKS1B, TRIB3, FRMD4B, ZEB2, ZNF536, RB1, RETREG3, IL1A, DYNC1H1, CPS1, TUT1, SLC6A2, NTRK1, TACR1, SHH, COL13A1, TNFSF15, DFFB, DCPS, AIMP1, TRPM3, INHA, ADCK5, TSPAN15, BCHE, SPDYE9, SATB2, ASCL1, ITPR1, ZNF544, DDX50, FANCL, HTR1F, IDUA, DRD5, LARP7, BTC, TLR6, GLRA1, TMED5, BRD4, NEUROD2, ATXN1, PCSK1, PRDM15, TREM2, BRCA2, FGD1, PER2, ADRA1D, CRHR2, LARGE1, CTSK, EBF3, ATN1, SLC10A1, BMP2, WDR4, CNOT3, MEN1, AK5, MLF1, TDO2, HLA-DRB1, QSOX2, GABRG3, KANSL1L, APOE, TGFB1, NF2, RSKR, BRSK2, UGT1A6, METTL27, DGKI, PURA, AQP4, FOXE1, CD34, GOLGB1, ALKBH8, CDH15, STK24, AGA, CYP2A6, GDAP1, VPS26A, ASXL1, ALDH7A1, NR3C2, FLT1, OR4K17, AAGAB, ZNF784, IFNB1, IL31, RHCG, LMOD3, ARNT2, NR1I2, EYA1, DDR1, ADM, UGT1A10, TP53, CNOT1, PRMT7, ZIC2, CUL9, AMD1, PIANP, EXOC6B, IL12B, APOA1, NFIL3, MTA3, LRRTM4, MMEL1, C9orf72, ATXN7, GTF2IRD1, COG2, MXD4, EPM2A, IL17RA, HACE1, MX1, MCM9, YWHAH, HPDL, HLA-G, BAZ2B, HIGD1A, ACE, SETDB1, TBX1, STIL, C3, ETAA1, STS, PCDHGB4, NFIX, CHD4, MAF, HRH3, ADRA1A, ARIH2, HHLA2, ALDH1L1, PIK3CA, IFNA2, PDX1, NOS3, MFSD1, ATP13A2, LDHA, GLO1, PGAP3, CHMP7, NSUN2, HERC2, STRIT1, MAGEL2, AFF4, ADRA2A, NSUN7, GGT1, RAB6C, CREBBP, SFTA2, MB, RTN4, LTA4H, LEO1, CNTF, SLC29A2, GRIN1, DHCR7, TCF20, NUP88, LTC4S, SLC25A22, AVPR1B, LITAF, TCEA2, WNT8B, ICA1, RBSN, CCDC47, NPY, PRPS1, IL10RA, NR1H4, PRIM1, PRKRIP1, TSEN15, KAT5, TAF1, NADK2, HUWE1, COPZ2, FBXO15, C2CD3, NPIPA2, POU3F3, PCDHGB3, LTBR, P4HTM, GRIN2B, NGLY1, HS6ST1, KCNA4, RAP1GAP2, SOD2, FERRY3, MCPH1, NACC1, DCTN2, ANKRD60, PPP3CA, CDON, SPTBN1, INTS6L, STAT1, VRK2, KDM4B, OR5V1, HDAC8, FKTN, ANK3, UNC80, OGG1, PCDHGC5, GZMM, CTSH, PRSS12, NTAN1, TTC5, GRIA1, SERPINC1, SCN8A, PPIP5K2, PCDH1, HLA-DQB1, HESX1, NMT1, HEPHL1, TSEN2, RPSA, PARP1, RC3H2, RORB, KDM5B, UCN, TCERG1L, MAN1B1, TCF4, CUX1, SCN9A, NDFIP1, GPT, ZNF580, TEX15, FAM241B, MAD1L1, TMX3, CD4, HOXB3, TACR3, NSUN4, EPB41L1, PTGS1, VMAC, CCDC12, MT-CO1, RAB4A, KLK3, CLDN3, ODC1, MTF2, JAK2, SCG2, UQCC5, IL9, NICN1, DPYSL5, CCDC91, ZBTB9, SCGN, LHX8, NEUROD1, MSX1, TET2, RFX8, NEGR1, ZNF804A, DRD3, STX17, SGSH, ATP12A, SRCAP, KCNMB2, OTX2, TRPC3, NOS2, PVALB, ANKRD17, CD79A, MTR, FPR2, HPX, CFTR, ARHGEF6, DDHD1, TMEM161B, DCAKD, EMC10, RELL2, ALB, MYOD1, CNR2, CASP1, B2M, GNAO1, MXD1, GALNT2, ZNF865, SNRPN, CARS1, DAXX, NLRP4, PLCL1, PLLP, CNNM2, TNFRSF1A, CSMD3, CNR1, HNMT, SPDYE14, KIF2A, LRWD1, ATXN3, ANKRD52, ATXN2, SALL1, THAP1, SLC4A2, VDAC1, NRXN1, INS, PTPN6, TLR3, SH3GL3, TUNAR, PRNP, C1S, SEPSECS, CNTN5, FTL, FKRP, TTR, F2, PIGP, ERCC4, CYP11A1, MAML1, CALB2, YWHAZ, FBXO41, CRBN, CACNA1I, DCTN1, LRRC32, RNF2, PCDHGA2, SPDYE1, ACTL6B, ATAD1, COL3A1, SYP, PDGFB, MFN2, IGF2, WBP1, PTPRS, DSG1, LIN7B, EDN1, CLIP1, CORIN, PTPRN2, AP1G1, B3GAT1, CLSTN3, TAOK1, CCND1, FOXF1, GPR22, CHGA, ZNG1B, PCDH15, UCKL1, CA2, TLR2, VPS4A, BCL11B, PHOX2B, NRARP, SMARCE1, GUSB, HTR3A, TG, SYT1, DYRK1A, PRR12, F3, IP6K3, TRMT112, NTRK2, CD276, WNK3, CCT5, CAT, MYL3, RIPK4, IGFBP3, SRM, GSN, ANO8, DHX58, SMAD5, ACTR3C, PTPRN, UBE3B, STK39, ZNF395, CASP12, PGAP1, CYP2C19, NODAL, ZNF365, MAGED2, IMMP2L, TMEM185A, TBX20, MLF2, FKBP5, CYLD, NLGN4X, NTNG2, CRYZL2P-SEC16B, CISD2, EEF1A2, IL1R1, TGIF1, SH3BP2, GRM5, MED12L, UGT1A3, BSND, CCL5, CLK3, GFOD1, NALCN, EXD3, GCH1, TRA2A, PDE6B, RAB7B, HRH1, APOL1, PTS, MYO9A, BEGAIN, SPINK1, EFCAB13, CFI, COXFA4, ACTR1A, RARB, FGFR3, CELA3B, WDR45, TARDBP, SLC36A1, SLC30A8, EIF4H, SLC12A2, FLII, ALPP, MBTPS1, PTGDS, TPPP3, BICRAL, GABRA5, KCNIP4, NOTCH1, PRIMA1, GIT1, LRMDA, ORAI2, SLC45A1, GOLGA6A, P3H3, NARS2, FLNC, TFAP2A, TACR2, RGS6, LTA, ADGRL3, MLX, FMR1, MBOAT7, TRIM50, NSUN3, MTNR1A, RCAN1, NFIB, LOXL1, SMO, PRICKLE4, SLCO1A2, PPARG, FGFR1, RETREG2, PITPNB, ASXL3, RNMT, EPO, TMEM47, GRID2, ALAS1, MAP2, VCAM1, ADK, IAPP, DNMT3B, PPOX, MAFA, GLI2, TMEM64, SSTR5, ACTL8, NTF3, ERBB2, SPRN, AGRN, STOX1, GIGYF2, CA10, SLCO1B3, PUF60, ALDH2, POLI, DEAF1, PHF14, EIF4E3, SULT1A1, UBE2Z, WNK1, UBTF, FOXG1, B3GAT3, LIN28B, CCDC106, MLN, UROD, DMXL2, IFT54, GPATCH8, METTL16, MTRR, NAB2, TAS2R38, GLIS3, AMH, C3orf70, ASS1, ZMYND8, LNPK, SMC1A, TMEM132E, PAX8, PIK3C2A, SLC12A6, PROSER1, MSMB, STAT6, C8B, PLEK, PPP1R1B, PLCH1, SSTR2, GHRH, HEMK1, LMAN2L, CIMIP2A, ESR1, DDIT3, INSM2, MYO1C, ATP7B, WWOX, KLHDC8B, TAFA1, TXNRD2, GPC3, RAB11FIP5, ICAM1, MR1, RASGRF2, MECP2, PIK3CG, GALT, CTNNB1, MAOB, PLA2R1, PRKDC, QRICH1, TCF12, UNC5D, PKD2L1, VWC2L, CLCNKB, FRRS1L, HCRT, MKRN3, KCNB2, PHKG2, PSD4, ADRA2C, CD14, ARAP3, IRF5, STMN2, TMEM106B, DUOX2, MEF2A, POMGNT2, CHCHD3, TMC5, GALP, ANO6, MARCHF7, YPEL4, HSD3B7, SLC6A3, TPRG1, FOXH1, KCNQ5, MED23, HOXB1, DNMT1, OTC, NCF1, TBK1, CXCL8, SEC16B, GABRB3, SLC12A5, KIF1A, MSRA, IL1B, NFE2L2, ARL3, PCDH9, SPDYE8, ATF4, FCHSD2, HTR6, RAPSN, SNCAIP, LAMA3, CRX, NUCLEOLIN, VPS13C, PCDHB3, HMOX1, ERCC8, CCL2, CGB3, SNRNP48, GRIN2A, BAX, ELN, ZNF71, GATAD2B, TRPC7, CRY1, NAGS, COA8, CEP152, IL1RAPL2, GTF2IRD2B, FGF2, SSTR1, FADS1, ADO, SP2, LAT2, PCDHB12, PDE4B, ZNF292, EFNA5, NAA20, PRKAR2A, NPY2R, FECH, IRF7, PNMT, TRAF3, GNAT1, MDH1, USP40, GAST, ADPGK, VPS51, WNK2, TRMT1, BCAS3, PON1, SMARCA5, ATP2B2, CYP2E1, NAA10, RETREG1, SLC28A1, BCORL1, CACNA1H, MDH2, ABCB4, CEP57, CFDP1, NDUFS4, CLIP2, SLC34A1, SHANK3, GASK1A, ZWINT, SSR1, KCNJ6, PPARD, MAPK8IP3, GPRC5B, TPH2, NDUFA12, SCUBE2, TUSC3, CHRNA7, GPC6, ADAMTS2, PROKR2, UBR5, SLC6A5, DAG1, RANBP3, KIRREL3, PCDH10, ZNF385D, SLITRK1, BCL11A, SLC10A2, RHOU, MBTPS2, STAG2, PARN, BSCL2, ALMS1, SKIDA1, TMEM219, MFSD8, TGM2, PAN2, MICU1, IQSEC1, PCGF2, PDXK, CYP24A1, THBD, C3orf62, HP, DOCK8, SLC7A2, BRAT1, KIF11, RAB5A, SLC35C1, SSC4D, MADD, TLN2, AS3MT, SLC25A12, MAPT, USP4, AHDC1, PAX4, TOMM6, JPH3, FKBP6, BAP1, DOK7, HDAC1, MAPK1, ERCC6, CYB561, RERGL, YJU2, NCKAP5, PIGT, NTNG1, GNRH1, HDAC3, CNIH2, VAC14, DNAJB2, GRM8, ZNF384, SCD, ERP29, ENO2, DBF4B, CSNK2B, PCDHB4, UCP2, CYP27B1, CASP8, PRPH

Column: medi-103-e38052-s003.xlsx-Sheet1-Unnamed_2; medi-103-e38052-s004.xlsx-Supplementary_table_IV_The_DC-Unnamed_1
Genes (72): MMP2, CYP3A4, GJB1, TP53, ADH1C, PPARG, CCND1, BAX, NOS2, ACHE, LTA4H, GABRA5, ESR1, ADRA1B, HMOX1, HTR3A, VCP, DRD1, GNRH1, MAOB, MAOA, ADRB1, BCL2, GSK3B, CA2, APP, TGFB1, PDE10A, NOS3, ADRA2A, PON1, ESR2, SLC6A2, CRH, HTR2C, STAT3, CHRM1, SLC6A3, CHRNA2, NR3C2, AHR, PIK3CG, CYP1A2, ADRB2, IL6, OPRM1, ADRA1D, MMP9, ICAM1, GRM1, HIF1A, FOS, PTGS1, KCNMA1, GABRA2, CHRNA7, EDN1, VEGFA, GRM5, AKT1, ADRA2B, IGF2, ADRA2C, HTR2A, CASP3, CASP8, GABRA1, MAP2, SLC6A4, TNF, ADRA1A, GABRA3

Column: medi-103-e38052-s009.xlsx-net_miRNA_all-Unnamed_3
Genes (66): BBX, LDLR, ZBTB35, SPOCK1, TACC2, UXS1, TIMP2, TGFBR1, ERC2, ENAH, ZNF800, WNK1, NALCN, SPTY2D1, MYO5A, PTGES3, MFSD6, RAP2C, MMGT1, EPC1, NPEPL1, CBX6, KCTD12, HECTD1, UBE2D3, RAI2, GRB10, FRMD6, PRKAA1, MID1IP1, HPRT1, DLX5, LRIG1, VCF1, TMEM9B, PHF3, CALM2, MYBL1, CREB1, SPHK2, AAK1, NPAT, RPS6KA5, ZNF185, PSAP, LSM14B, KBTBD8, CAMK2N1, SOX4, STARD13, TGOLN2, RBM25, UCP3, DPYSL2, FAM107B, CBX7, PLCL2, IKZF5, ZBTB4, DICER1, NCKAP5, TNRC6B, CDADC1, HEG1, VGLL3, CLCN5
